Paper: PMC9618568 (part 29 of 47)
Source: Rummagene, which extracts columns of genes from supplementary tables. Genes are given as human symbols even where the study used another organism, and not in the table's order.

Column: 41467_2022_34255_MOESM11_ESM.xlsx-LEUK-Unnamed_0
Caption: Supplementary Data 8
Genes (2276): FPR3, ESRP2, SCO2, PDLIM1, JARID2, ENPP2, BICDL1, ACTA2, GPC1, STPG4, DACT2, CTNNBIP1, BBOX1, SNX1, VSIR, MAB21L3, SLC27A1, TLR1, LRP5, PPM1M, CCDC50, RASGRF1, S100A16, HMCN2, CUBN, MALT1, EPB41L3, SDS, C16orf96, PAPPA, PALM2AKAP2, HOXD10, CEP295NL, PAG1, NDRG1, CACNB4, STK10, CTSZ, AGO4, SHROOM4, HAUS8, KIF12, SLC11A1, CD151, CUX2, TBC1D16, TMEM52B, FLNB, ARHGAP23, PTPN2, FERMT3, UGT1A7, CIMAP1B, ARHGAP28, SLC39A10, PIEZO1, DENND4B, LHPP, HIP1R, CHIT1, PATL2, PDE1A, SMAP2, LPCAT1, LRRN2, SH3BP5, NUDT3, ERMP1, LETM2, SLC60A1, SLC51A, ZNF365, BCAR1, KRT18, ZBTB7C, NRXN2, GLIS1, FREM2, SPNS2, VGLL4, TPST2, CFDP1, SV2C, DRC10, CARD19, RASSF8, PFKFB3, ITGA1, TRIL, GPC3, ANGPTL4, CCDC9B, TRIT1, SETBP1, SLC4A4, KMO, MTUS1, CUEDC1, FLRT2, SP100, PLPP1, DNAJC11, IL34, COBLL1, DUSP3, NUP210, ACVR1, HOGA1, CDC42EP4, MBP, SLC28A1, CYB5R1, MEMO1, TVP23A, JAG1, CNTN5, TRIM14, CLIC6, DENND2A, ENPEP, IQCK, TMEM72, CRYAB, PSAP, EPAS1, DLG3, ALG14, KDM6B, SMAD3, UBTD1, BNC2, MICAL1, XRCC4, CRTAC1, PPARGC1A, ACOT11, GSE1, WDTC1, TTLL4, HOXD3, GABRP, MAGI1, RUSC2, SCOC, ADGRF5, PLAUR, LIPC, BLM, PEAK1, LAPTM5, EEIG2, NINJ1, ACVR2B, TPST1, GRK3, NHSL3, LILRB4, APBB2, LYST, CSDC2, CYS1, TOX2, PLAC8, SPINT2, RUNX3, SLC1A3, ESR2, TTYH3, ATG16L1, GARRE1, CRMP1, HSPB8, FAM53B, ADGRG1, PLEKHO2, PTCH2, NF1, SLC16A3, PDLIM4, CFAP161, NPAS2, RGS19, MAN1C1, ESRRG, DIP2C, GLI2, FGFR4, KRT80, CIROZ, MYLK4, GRAMD4, ITGAM, EYA2, AMMECR1, ARHGAP25, PKD1, S100A2, LTBP1, TXLNB, CD74, RAB8A, EPB41L4B, FAM20C, TNFRSF1B, GLIS2, ITGAX, DAPK1, PIGX, PRKD1, MCU, LRP2, MPDZ, PAX2, SMIM5, TESK2, MYRF, PLS3, STEAP1B, ADCY5, SIK2, CAPN5, CRTC3, ADAMTSL4, POLR2E, TEAD2, SIPA1L1, TBX6, ARMH1, PHGDH, LIMCH1, MCF2L2, ARSI, RFX1, FOXK2, C11orf91, IGFBP7, RBPMS, LRRC49, BAHCC1, KRABD1, PI4K2A, PLLP, PPP2R5C, LY75-CD302, PTGS1, RGS12, UCP2, CEACAM21, REL, OGDHL, ALAS1, CCDC146, TCIRG1, SLC38A11, OTOA, SIDT2, IGF1R, CD6, LRP1, SNTG1, SEMA3A, ADRA1B, AMOTL2, WBP1L, JADE1, MYOF, RPS6KA1, RACGAP1, CLEC7A, C3orf22, EMILIN2, HNF1B, P2RX7, IGFBP5, TMEM268, FAM149A, ESAM, ALDH1A1, FES, UGT1A6, GNB4, DAP, CYRIA, RAPGEF1, ARHGEF28, TNRC6A, EPB41L4A, FHIP1A, MAML1, BCAM, GALNT6, ARHGAP22, RASSF5, TRABD2A, CMTM8, FGF9, VASN, CREB3L2, CORO7, ARHGAP9, TUB, YAP1, MLLT3, PHLDB2, TOX3, EPS8L2, PLAU, ZFP41, ATP8B4, FCMR, PAWR, IQCJ-SCHIP1, CCDC69, PDE10A, RBM47, LAMA5, BCAT1, TNFSF8, TRABD, ARHGEF10, SLC1A4, PELI2, PDGFRA, TRPM1, SYTL2, DOCK8, SLC16A10, DTHD1, ARHGEF37, ABCC3, GK, MAN2A2, SCMH1, CTBP2, SYN3, SACK1F, KCNH4, TTC7B, SH3BP1, TFEC, TIMP2, BUB1B, SHANK2, MERTK, MEF2C, RAP1GAP, KIAA1549, PALD1, FAM78A, DLGAP2, GPR141, NFATC4, ASAP3, GNA14, ABTB2, BMP2K, NR3C2, EDAR, UNC13A, IRAG2, BMP4, SPAG17, RUBCN, TGFBI, SAP30BP, FARP1, PACS2, LAMA1, RHBDD2, ATG16L2, SLC22A2, HPSE, GPRC5C, ABCD1, PDE4A, MCPH1, DENND2B, SMG7, IL4I1, ANO1, ATP6V0A4, KCNK10, ITGA6, MCTP1, FMNL3, SERTAD4, ATG5, RPS10-NUDT3, CELF2, CLEC1A, CYTH4, DEDD2, CDH12, SIAH1, NCS1, COBL, DDHD1, PLXNC1, HRH2, CD300A, TRIM69, CTSD, NOX4, TTLL11, SP140, PPCDC, NCOA7, PTPN13, NKAIN4, ARSJ, IGSF9B, RPA2, TRABD2B, CSMD1, DLC1, BASP1, SNX8, RNASEH2B, MEGF8, COL8A1, MAPK10, TNK2, TMEM247, FOXN3, SLC16A12, PLXDC2, FAIM2, NSMCE1, PARVG, TBC1D22A, HAVCR2, RIPK4, CLEC16A, SLA, FANCC, H2BC15, NUAK1, ADAMTS1, TREH, NPR3, UGT1A9, ADAMTS3, WSB2, ABHD15, FNBP1, LRBA, TTC28, GGA3, LDHB, PAM, PALLD, CORO7-PAM16, OSM, ZBTB20, SH3D19, HAVCR1, TUBA1C, DOCK11, RUNX2, ARHGAP42, STON2, CD4, KSR1, NAMPT, USP2, ZCCHC14, TNC, CACUL1, TLE4, RHOC, MID1, ABHD12, TMEM230, CDKAL1, ATP1B1, REV3L, MARCO, NUBP1, PECAM1, ALDH1L1, TSPAN9, FAM107A, CLDN4, SPI1, DAO, ME3, GNG2, SEMA5A, ARHGEF17, MECOM, BICC1, GALNT9, NDST2, ANKRD2, ZNF462, COL27A1, TSNARE1, DAAM2, RRP12, RNASET2, OLR1, TMIGD3, PPP1R12B, TSEN34, HOXB3, CCDC33, CNR2, ATP11A, CCN1, SH3TC1, ZBTB38, IHO1, RAB11FIP5, FRMD3, ELMO1, ATP6V1E2, ICAM5, CRTC1, RAB11FIP3, ENO4, TTC39B, GAB2, TIMP3, MYZAP, NRSN2, RBFOX2, MYO6, PDE2A, SNAI3, PLA2G7, IL12RB1, HCST, DYNLRB1, SLC9A2, SLMAP, TMC8, HUNK, POMGNT1, GNG7, IDO2, TMPRSS2, PFKFB4, KANK2, GLUL, SLC39A14, AKR1C3, KLF16, RORA, TNFRSF11B, RNF175, SLC3A1, PRKAR2A, PLEKHA7, FRMD5, TCF7L1, SLC8B1, ASS1, DGKZ, ARHGAP45, SAMSN1, HDAC7, PALS1, PPAN-P2RY11, SEMA3F, ZNF627, SUSD1, FGFR2, PPP2R1B, CAV2, CD84, SLC4A8, SLC24A4, DUSP10, LMCD1, TET3, RGS10, LAPTM4B, RAB31, CHDH, DOCK2, SPON2, ARG2, FSTL1, PHLDB1, SLC44A3, SOBP, RNF152, RERE, ARRB2, EXT1, ARID1B, KALRN, DNAH1, SH3TC2, ITGA4, PTPRG, RXRA, ZMYND8, SCIMP, PDE5A, DST, CRACR2A, ST6GAL1, FRMD4A, MPRIP, HSPA12A, MS4A4A, ZSCAN5A, EGFLAM, BRD10, RAB27A, IL40, TUBGCP2, DMTN, DIPK2A, TP73, SCAMP2, MYO5A, PRKCB, TRMT44, FCGR2A, JSRP1, KIRREL1, KCNK3, OXR1, PTCH1, ENSA, MRTFB, CDH22, SH3RF1, SNX19, ADGRL2, PLCB2, RASGEF1C, ANXA2, CAPN2, LBH, GAS2L3, PPM1F, CSF1R, BCL11B, TGFB2, EMX2, PPT1, COL12A1, HOXC6, FGF2, NMNAT2, MAL, PKIB, MAL2, ANXA11, AANAT, ABCA1, PLBD2, IL17RA, SLC29A3, ERBB2, GALNT14, FARS2, PUM3, CTNNAL1, TFDP2, ZFTA, OAZ2, ITPR1, MALRD1, EXPH5, GTF2E2, AXIN2, CSNK1D, PPP6R2, ACRBP, USP54, MS4A14, KLHL13, ITGB8, DOCK6, ITGA2, ATP6V0D1, SLC16A4, SCHIP1, PRICKLE1, PPP2R3A, PCNX2, GRN, CSMD3, NPL, WARS1, PBX3, RAB36, NR4A3, IRAG1, TAB2, MFHAS1, SBSPON, BAG3, AFF1, FNDC3B, ELOVL6, P4HA2, EMX1, RELT, SMIM35, CLMN, KLF13, SYBU, PSTPIP2, NXN, ESRP1, ADAM8, B3GNT5, LPCAT2, APP, PTPRM, MKNK1, TGFB3, SPATC1, ARSG, STX4, CD2AP, FGR, SMAD6, OSCAR, DGKH, WIPI2, ACADL, MAD1L1, MYO1F, MAFB, TPD52L2, SLC15A3, IFT43, ZNF331, PTPRN2, FBLN5, SMAD7, DOCK5, HLA-DQB1, WDR72, PTGER4, KIF21A, FYB1, PAPPA2, CDH23, ZEB2, TMEM170B, OTULINL, ST3GAL6, TOM1L1, DOCK4, FXN, ATP9A, DDR2, HOXB7, LGR4, RIN3, BCL7A, ETV4, KDM3B, LRATD1, PMEPA1, EPB41L1, ID4, SLC7A1, GGT1, MAX, PARP8, FCHO1, GATA2, RALA, AKNA, DKKL1, EDN2, NCOA2, ZHX3, PDGFA, KLF5, FGD6, CYP19A1, B4GALT5, TMEM245, PLEKHG3, TBC1D4, TRIB2, ERC2, AQP3, SLC16A2, CLIP1, PLEKHA6, CDCP1, NCALD, PARP10, SRL, SEPTIN10, ADAM28, C2CD3, PTGIS, SGCE, LRIG3, HS6ST1, PPP1R9A, UBR4, SPTBN2, EHBP1L1, CRIP2, MYH9, CMBL, CD72, NRROS, RIPOR3, UGT8, STRN3, CORO6, EEIG1, BMPR1B, CXCR4, MCF2L, CREM, FIGN, ABL1, CDH3, TDRP, TMEM51, SEPTIN11, TAMALIN, GSDMA, RAPGEF5, HERC3, PID1, MRGPRF, CD22, ELAVL4, PLEKHA5, ADAP2, LDB2, ELF3, DMXL2, ENTHD1, CARD8, RETREG1, ADAMTS16, TSPOAP1, A4GALT, TBXAS1, OSBPL5, C10orf71, SH3BP2, RBP5, DNMT1, FGFR1, OSMR, EGFR, SMYD2, ACTN1, TSPAN14, PTPN14, OAZ1, DPY30, HSF2BP, METTL22, PTK2B, RIPK2, LRRC8C, MORC4, LMO7, FRK, MORN3, FNTB, PDZK1IP1, PDCD1LG2, CEACAM1, TSPAN12, TMEM163, CYSLTR2, VLDLR, EFNA5, SGPP2, SLC7A7, P2RY6, CELF4, GPC4, SGIP1, THADA, EVA1A, HOXC9, SIX5, SIM1, CDH2, TMTC1, STK32C, DSCAM, NAV2, PTPN6, CD59, GALNT10, PIK3R6, MPPED2, PITPNM2, EGLN1, FLT3, SSR1, HIVEP3, AMZ2, DCDC2, HES1, PTPRC, DLG5, SGK1, KAZN, SYT7, GAS7, QTGAL, TRPM2, SDCCAG8, PBX1, PPL, GRAMD2B, SEMA4B, TNFSF13B, RHPN2, RAB20, GPR55, BRCA2, ENTPD1, CDK19, PKHD1, DISC1, GNG12, GM2A, CNIH3, HSPG2, TCF7L2, TTC33, XYLT1, CD48, GPRC5A, EHF, ACKR2, SIRAL2, IL19, ICAM1, CPVL, HOXA3, GRAMD1B, PRKAA2, FOXN2, KCNQ3, DNAJC5, FTH1, BCAS4, GNA13, SYNPO2, ERGIC1, CLCNKB, FOXO6, MYL3, HPS3, SYTL3, UGT1A8, PRR5-ARHGAP8, ABCG1, KIAA1671, CD68, MAP4, MSR1, SCNN1A, ZNF827, OPRM1, DUS2, ADPRH, IGSF21, SELENOP, NDFIP2, PPFIA4, ECE1, LRRC20, TRAF3IP3, CAVIN1, ASAP2, TSC22D1, COL18A1, SCLT1, CD180, VNN1, KBTBD11, ARVCF, EPHA2, PARD6B, LY86, MTCL1, F13A1, SACK1G, AKAP13, ARHGAP15, FYB2, UNK, RASGRP3, LILRA1, SOX9, TMEM273, PHACTR1, ROR1, MOCS1, DUSP22, LRRC74A, PRICKLE2, SSBP3, SLC4A10, SLC2A5, AKR1B1, CACNA1C, RND3, SNX30, TBC1D7, NSMAF, FHAD1, ACSF3, KMT2D, AJUBA, HOXA6, CNN3, HIF1A, TSKU, SFMBT2, LIMA1, LRIG1, N4BP1, ZDHHC19, IYD, AIF1L, FERMT2, ST3GAL4, FAM131C, MYLK, ZNF385C, ASB2, UBAC2, RPS9, ST3GAL5, ADIPOR1, SERINC5, BIN3, NINJ2, COMT, LMTK1, VWA2, SIRPB2, ASCC2, UNC5CL, C17orf107, CDC42BPA, KLHL14, SLC16A6, PAX8, HCK, RGS3, TRPM8, HSPB2, AMOT, TLCD4-RWDD3, PLXDC1, RBPJ, FRAS1, UNC79, TBL1X, RHOQ, ARHGAP32, SLC23A2, EZR, DOCK1, HS1BP3, MAP7, TAOK3, PRSS23, C12orf75, APOO, RHBDF2, WDFY4, AMZ1, CARHSP1, CCDC3, BATF, KCTD14, N4BP2, TBX2, DPP10, KLHL25, SLC31A2, ALPL, NXNL2, PPM1L, SH2D7, CMKLR1, NLRP3, AFDN, COL14A1, PLD3, IMPA2, LRGUK, AHRR, TTBK1, THSD4, SWAP70, LDLRAD4, SLC31A1, MEIS2, OSBPL10, FA2H, ZNF860, OTUD7B, APBB1IP, EEPD1, HLA-DRB1, IL1RAP, NUDT1, SH3BP4, SLC49A4, CYFIP2, SMG9, UGT2B7, SLC1A1, GUCY1A1, SVOP, TEAD3, APOBEC3A, ENAH, PUS10, IKZF1, TGM3, THEMIS2, FAM110C, AP1S3, CIAO2A, GLDC, PXDN, SIGLEC9, SOAT1, RGL1, ZC3HAV1, DMPK, CTNNA1, PRKCD, ARHGAP30, DSP, UPP2, ETS1, RCBTB2, MTMR12, BHLHE40, SPTB, ST8SIA4, LAMC1, TRIM16, MSI2, BANP, TET2, MALL, DDAH1, TMEM184A, EVC, KIAA1217, CDH1, HOXB6, APLP2, NFIA, SRGAP2, DMGDH, SPARCL1, ALK, NDST1, SNRPD3, POLD1, NHS, GMDS, BACH1, VRK2, SLC20A2, EFEMP1, MATN2, PLOD2, WWC2, DHX57, OBSL1, MCOLN1, LMNB1, SSH2, RASGEF1B, TYROBP, GNA12, NCOR1, STK24, COLGALT2, ZBTB46, HDDC2, RBBP8, DHX34, CHL1, ANKMY1, C8orf44-SGK3, GAB1, ZBTB4, PATJ, GRB7, GATA6, GRM1, CD44, BDKRB2, POU2F2, RALGPS1, ITGB3, C10orf105, GIMAP8, ZZEF1, IQCE, KCNJ1, WFDC2, SYNPO, ATP6V0D2, VPS53, PIK3CD, SLC15A4, BLK, STK39, VAC14, CD5, POPDC2, ZNF83, BCR, TRAM2, ZC3H18, WWC1, GRB14, VWA1, CFLAR, EML1, TCF4, MED11, SP110, NCKAP1, TJP1, TNFSF12, TMEM86A, MACROH2A1, C5AR2, BAIAP2L1, SLC48A1, ITGAD, MYOM1, CFAP221, FKBP15, KIAA0513, PCDH1, SERPINA3, ZDHHC1, NFIC, ANTXR1, FADS2, GSR, ZNF407, TRIM2, RET, PGAP3, GMFG, RHOG, RALGDS, CD38, ANKS1A, ETV6, PDZRN3, ZNF608, FPR1, UMODL1, RASSF6, CAMSAP1, GRHL2, MEIS1, PARVA, BCAR3, BLTP3A, ARMH3, HLA-DMB, P2RY14, SHKBP1, BCL2, ETNK2, HDAC4, C1orf198, SHROOM2, LPAR6, THRB, KCTD1, CHST11, PTH1R, CLPB, DHCR24, CD93, DSE, HOXA9, CHCHD6, HERPUD1, ERN1, ARHGAP8, CHST9, TINAGL1, TM6SF1, IL1RN, IRF5, LAMC3, CGNL1, TGFBR1, GBF1, TANC1, LRRC25, RNF135, RAI14, CSRP1, FKBP5, PTP4A3, CD300LB, ABLIM2, CCND2, IRAK2, PSORS1C1, SYNE2, TEAD4, CARD16, MS4A7, MAST4, TMEM45B, HMGXB3, ABCA6, TANGO6, COX17, PDE7B, VTCN1, GALNT16, AQP7, LIMD2, SDC1, CAMTA1, FHL2, USP36, FHL1, TTC39A, NEDD4L, VASH1, UPK3A, CHST15, ATP2B4, NT5DC3, RAI2, RUFY4, IQGAP3, LURAP1L, DGKG, XPO6, PGS1, FILIP1, PKDCC, ATP8B1, GULP1, HTR7, PROSER2, BEST1, SPIB, AMPD3, LAT2, CGN, TRIM29, DLEU7, WIPF1, ANKRD13D, BEGAIN, CX3CL1, CELSR2, TRAK1, STK4, SPIDR, ITPKC, PIK3R5, ETV1, GTF2IRD1, EPDR1, MPP1, MMRN2, ABR, MINK1, GDF7, COTL1, MICAL3, MCM5, TNS1, PPFIBP1, MYBPC1, CARD10, LAMB4, MAP3K3, DNAI2, WWTR1, SASH1, CTDSPL, CIITA, PADI2, PTK2, FAM20A, GPD1, DKK3, DIP2A, VOPP1, MAGI3, SPTBN1, DNAH17, MRC1, CFAP251, ACACB, THBS1, MPPE1, SLC22A23, FHDC1, ADAMTS2, CD83, PDLIM2, MR1, PKNOX2, UXS1, CCDC63, RCSD1, LRATD2, CELSR1, RIN2, NLRP1, YAE1, EPCAM, ARHGAP29, UBASH3B, MANBAL, NINL, KCNIP1, TPM1, LSP1, SUN1, HLA-DQA1, RGCC, FBXO17, BACE2, LAIR1, PYGL, ADPGK, COL16A1, HOXC4, TMEM236, AFMID, NIBAN1, CCR3, CD58, PEG3, ZHX2, SPRY4, VPS37B, EVA1C, ERBB3, RASEF, SHH, CA5A, PLEKHH2, KCNN1, DNAAF5, TRAF3IP2, ERBB4, NCKAP1L, ZC3H12D, MED12L, KLHL6, CD80, MBOAT7, CDH6, M1AP, CYB5A, SAG, ZPLD1, PROM1, LLGL2, COL4A2, SYT17, TACC2, TMEM263, LEMD1, GNAI1, CAPN12, SCTR, FGD3, PTAFR, CRLF3, CMYA5, RAB40C, FSIP1, SEC14L1, ITGB6, TLE1, ASTN2, TRPS1, RUNX1, DCTN4, SVIL, GASK1B, MFSD2A, GALNT2, KITLG, COLEC12, IQGAP2, TFRC, GCOM1, PTK7, PREX1, FCGRT, ARRB1, GLS, TG, IFNGR1, UBXN11, ELN, CALD1, CAP2, CEP170, VAV1, EMP3, PTPRF, PRKRIP1, ADGRA3, SRC, HHEX, ARID5A, CYTH1, COQ8B, NCKAP5L, GRIN2D, PDE11A, PDE3A, GGA1, CLU, FZD4, RBL1, LOXL2, MYLK3, INPP5D, ADGRE3, CHRNE, IL1R2, SORL1, PTPN3, STARD8, MED29, SH2B3, CCRL2, DAAM1, ATXN1, ASAP1, RYR1, SMOC2, AGTPBP1, KCNH5, TNIK, PER2, PEX11G, FAM171A1, LYVE1, CEP68, CCDC80, USP32, MIF4GD, IL17RD, TFCP2L1, CADM2, KRT7, ARHGEF2, TESC, C3, TLN2, UST, PFKP, PLXNB1, YBX3, FAN1, IL3RA, USP31, IRF2, CD163, SRGN, PMP22, IQCJ, HLF, CD300LF, RAB39A, NIBAN2, SLAMF1, BCL11A, IL16, DSTN, CHN2, HEXA, KIFC3, TAGAP, SIRPB1, SEMA7A, PCYT1A, MX2, ZNF804A, TGFBR3, SPN, HOXC10, RILPL2, SORBS1, MTHFD1L, GATA3, YPEL2, BIN2, FAT1, PSTPIP1, HDAC9, TBC1D2B, CD86, PDE3B, METTL6, RAB17, TMED10, ABHD17C, C5AR1, DENND5B, KIF3B, KCNJ16, CSK, DTNB, SMURF1, FBN1, FADS1, DUSP8, GRK2, GRB2, P2RY8, ILDR1, ADAMTS15, IRS1, TCN2, ADGRB2, BCAS3, SUPT3H, IL10RB, GRIK4, CYRIB, TCOF1, FCHSD2, ADTRP, FAM222A, SYT6, CD244, TMC4, LARGE1, ABI3, AFF3, RB1, SHB, PARVB, IFITM10, ARHGEF3, NTSR1, MAP1B, CD163L1, JUP, EBF1, TTYH2, ARMC2, GNAT2, NOTCH1, GALNT18, CPQ, CIT, CNTNAP2, IFI16, WWP2, UHRF1, LHFPL2, SLC47A2, ABCA13, GPR35, LRP11, RAB37, IRF8, HELZ2, LMOD1, GLIS3, C2CD2L, PPP2CB, PTPRE, EFNA1, NTN4, TTLL9, HECW2, RUBCNL, METRNL, CEP170B, SAMD11, MARCHF1, C6orf132, CTSB, AP4S1, JAML, CAPZB, PLXND1, PALMD, CA12, ARRDC2, RHOT1, RELL1, SPATA13, C12orf42, ARHGAP27, FLT1, PLEK, PPP1R14C, NR3C1, NDUFC2-KCTD14, CLDN16, NIBAN3, ST3GAL1, SYNE1, MICAL2, STX10, AMN1, RNF166, SPC24, ARMC9, UQCC1, CCDC170, SLC43A2, PEMT, MYO9B, STOX2, CAPG, COLGALT1, ZNF710, EYS, RHOH, DEXI, IFI30, PARD3, TMEM114, DENND3, DEF6, CALN1, DPEP2, CYTIP, SCARB1, COL23A1, BARX2, PRTFDC1, PDLIM5, LNX1, SDSL, DDR1, ADAMTS4, MXRA7, AHNAK2, KCNK5, CASZ1, MPL, LITAF, POU2F3, CCDC85C, ANGPTL2, CDC37, ITGA5, PAK4, HNRNPUL1, SEMA6B, PRKACA, DAB2IP, RECQL5, CHAF1A, CHST3, TNFRSF8, MOB3A, MMP24OS, KCNN4, CRIM1, MYO1B, LY75, ABO, NAPEPLD, TOGARAM2, CLCN7, EFHD2, SH3BGRL2, MYH10, UBE2H, ZNF423, FIBCD1, HLA-DPB1, ADCY7, CD55, P2RY12, GFRA2, TEAD1, FZD8, AGAP1, RTN1, SALL1, NUP62, SRCAP, DAGLB, IRAK3, IFNGR2, KHDRBS3, FMNL2, PODXL, NFIB, COL4A1, SAMD4A, KCNB1, SH3KBP1, ARHGAP18, NCF4, PIPOX, SEPTIN6, SDC2, SHROOM3, PLEKHO1, GLI3, SGSM1, DYRK4, KYNU, AMOTL1, LAMA4, PIK3AP1, CACNA1H, AIM2, CDKL1, MAST3, CLCF1, BIVM, TMEM178B, TNS3, INPP4A, STX11, TMCO4, ZFR2, AP1B1, UGT1A10, KLHDC7A, ALOX5, PLEKHG1, ITGB2, FNBP1L, COL4A3, CBFA2T3, SORCS1, MYO5B, AFAP1, ADA2, PDE4D, AKT2, PGCKA1, FCER1G, EIF2D, RCN3, PALM, CACNA2D4, RCC2, ANKRD44, LCP1, ARHGEF38, LIMS2, SLC22A5, KCNS3, MAML2, LRCH1, CEBPA, KLF15, KDM2B, SLAMF6, LIFR, FAM168A, MYOM3, MET, ARNT2, RNF149, ZFAT, TNS4, BAG5, SGMS2, CLSTN3, LIMD1, GFOD1, EPHA7, BRAT1, MMP24, ENTREP1, RBM20, CNOT12, KRT8, SIM2, ADAMTS9, ZNF704, ACTN4, TSPAN1, SOX13, KCNMA1, OPRL1, HMOX2, KANK1, LAD1, USP4, LRRC1, LAMP3, PRKCH, MYO10, ERRFI1, PARL, TMC6, MAPK4, SKI, MVB12B, RAPGEF6, SLCO2A1, NCAPH, PDZD2, TNFSF12-TNFSF13, APMAP, TMEM91, NAGK, PIK3CG, TTLL5, HEY2, VMP1, KRT86, TBC1D2, TRANK1, CSF2RB, ZMYND15, SLC25A19, MFSD12, AQP9, TNS2, ABCA4, CHST13, NDUFA10, MEF2D, MOB1B, SLCO2B1, DOK7, SKAP1, RAC2, LOXL4, GNA15, MGAT1, SMIM20, IL21R, FMN1, ZCWPW1, ZNRF3, IL10RA, HSPBAP1, CRISPLD2, SPSB1, KIFBP, ALPK3, MACF1, PIP5K1B, TMEM150B, NTRK2, ERMAP, PLPP3, ATP1A1, RFX8, TREM1, HLX, PCDHGC3, FAR2, FHOD3, NR1H2, AMPD2, NT5DC1, BMPR1A, CDC14B, HPS5, STAB1, LAMA3, NR2F2, GLIPR2, TNIP3, LFNG, CTU1, C4orf51, GNAI2, PKP4, CSF2RA, MVK, INPP4B, NFAM1, SLC12A3, UVRAG, TM4SF20, DPYS, FGF1, LPIN3, NFIX, MINDY4, RASSF3, CHRNA6, TAFA2, SCD5, PLTP, RTKN, RASSF2, FLI1, SLC8A1, RAPGEF3, ITPR3, AKAP12, ANKRD28, NOSIP, FRMD4B, WTIP, IZUMO4, KCNK1, IQCN, GRB10, RARB, LRP6, IGFBP4, SLC25A30, PLCG1, ESPN, LCP2, NOS1AP, VPS8, VIPR2, KIAA0930, ZBTB16, HAUS7, WNT7B, AHDC1, MGAM, KCNAB2, NID2, CXCL16, GSAP, HVCN1, PILRA, ALOX5AP, CHCT1, INAVA, DCAF5, SORBS2, UACA, P2RX1, LIPG, SGCZ, SYT13, HK2, CPA5, GAB3, RHOBTB1, SULF2, SLC7A5, SMAD1, PAQR5, KAT8, UTP4, SEMA5B, C12orf60, PIK3R2, TSPAN18, ARHGEF12, AOAH, ARHGAP31, TNIP1, CNBD1, GAREM1, PGAP4, TIAM1, ADGRE2, PRDM16, PNPLA6, ADORA2B, TJP2, LPAR5, PRDM1, NFKBID, P3H2, TNXB, RAI1, ADCY4, SEMA3B, MARVELD2, LAMB1, GRK6, LAMC2, DNM2, STK17B, NOD2, BOK, SAMHD1, SGK3, PAPOLG, GPR183, USH1C, MMP2, LYL1, ZNF114, FPR2, LOXL1, ASMTL, PLCXD2, HLA-DPA1, LATS2, MED26, MPZL3, MYO1G, EFHC1, OLFML2B, SLC2A3, ZNF697, DOCK9, ACSL1, OCLN, ITGAL, MYO9A, MAP1S, EHD2, THBD, AFAP1L2, B3GALT5, HEXD, NRP1, RASGRP1, ARHGAP24, CD24, KCNJ5, MANBA, PSMA1, CARD11, FAT4, CNKSR3, ITGA3, NNMT, ABCA10, LRRC27, PITPNC1, MS4A6E, PCED1B, CAST, BCL9, PFN2, DEPP1, RFT1, TUFT1, CLASP1, SLC9A9, SOX6, SPATS2L, ARL4C, SDC4, MUC1, IFNAR2, BTBD16, GRAMD2A, CAP1, FFAR4, HOOK1, DZIP1, SETD3, CACHD1, CMTM6, PPP1R13B, STON1, TNFRSF19, SEMA6A, IQSEC1, TYMP, GRK7, AGO1, TLR6, PRRC2B, ADIRF, KCNIP3, ATP2B2, SLC5A10, MAFK, LGMN, CLN6, SMTN, SLC25A18, PPARD, TOP1MT, TEX14, EDEM1, KLHL29, SYNJ2, LYN, PKD2L1, ARHGAP26, RPL37A, PTPRK, SARDH, COL4A4, ITPKB, MBNL2, STRA6, NR1H4, MARCHF10, WLS, SYK, VCL, HEATR3, NCK2, PMFBP1, DOCK10, GNPTAB, ARAP1, DNMT3A, MACROD1, CC2D2A, EFHD1, CXXC5, GNS, SLC38A12, BMERB1, RERG, AOPEP, STAC, BID, BMPR2, DOK4, ANKH, CFAP61, PDLIM3, SLCO4A1, POC1A, S100Z, TGFB1, SEZ6, SLC14A2, BCL9L, CD226, GLT1D1, TPD52L1, MFSD1, BFSP1, NPNT, TTLL6, RDH10, OBSCN, KSR2, NFASC, TNFRSF14, SLC37A2, SMUG1, SLIT3, RPH3A, PEX14, RNF130, MYH14, CASS4, SGTA, CLN3, PDE4B, FMNL1, HOXA10, NCF2, TFAP2A, DOK3, ZNF333, SLC18A1, ELOVL7, ABLIM1

Column: 41467_2022_34255_MOESM6_ESM.xlsx-PEC-Unnamed_0
Caption: the R package Harmony17 (Fig. 1a, b). Differentially expressed genes were identified (Supplementary Data 1–**3**)  Supplementary Data 3
Genes (1464): GRK5, PLAG1, DOCK11, RNF19A, TSC22D3, PKD1, DDAH1, TTC7B, ANKLE2, ACTR3, HMGN1, ROBO2, PDE8A, TBC1D8B, PANK1, LPIN1, RAD21, ATL2, TUB, ASPH, COL5A1, ALDOB, ADAM17, PRPF38B, MTCH1, MYO1D, PDXK, SERINC5, GRIA4, TAF1, CPLANE1, ARHGAP15, LAMA4, PLEKHG1, PMEPA1, TMEM51, LAMA5, PLCB4, RHOBTB3, LAMC1, TNNT2, KCTD12, CACNA2D1, CYP4F3, LMCD1, RACK1, MED13L, SLC7A6, ZCCHC14, FOXO3, SULF1, FRMD4B, MID1, EIF5, SPIRE1, ZNF331, TMEM116, TANC1, NSD1, GPAT3, TGFBR3, CCDC91, VCL, COTL1, EHHADH, SEMA4D, ITGB6, GNGT1, HSP90AB1, DSCAML1, SDC4, UMOD, HNF4A, NEBL, RPS8, CYRIB, RERG, GALNT17, PER3, LDLRAD3, LAMC2, PRDX6, MTR, MOB3B, SLC66A2, ADGRV1, MLF1, PRKAA2, RPS29, FTL, DDX21, ZSWIM6, ZNF44, USH1C, CREB5, HERPUD1, N4BP2L1, NOS1AP, TMEM52B, RPS27A, DOCK9, DDX5, MAP4, KCNT2, NT5DC3, KHDRBS1, XAF1, TMEM232, HS6ST1, COL4A4, COL1A1, RUNX2, MAML3, CD24, IGFBP7, RTN4, KIAA1217, SRSF5, NFKBIA, GATAD1, RPL30, SNX8, AFDN, NUDT4, KRT7, GREB1L, MTARC2, SFXN2, RFX3, TRHDE, MAGI1, HSPB8, RPL34, COL4A2, GMDS, RPL5, PPP1R12B, SLC25A16, PHLDB1, SLC25A33, HSPA12A, C3, SLC35F3, SYT1, KCNIP1, SLC25A42, NIBAN2, DIXDC1, LRP1B, AK3, ADAMTS2, ZNF24, NNMT, BHLHE40, CALD1, CLU, SETD2, SSH1, NCEH1, ST6GALNAC3, PCDH7, SGMS2, NABP1, TENM2, SLC5A3, HNRNPDL, CEP112, USP2, CPAMD8, TMEM117, TFDP2, SH3BP4, IER2, ERMP1, MACF1, HIF1A, PKNOX2, CPQ, RAB27A, TAF1D, SQSTM1, NTM, CSPP1, WIPF3, CDH6, STS, TNXB, ALPK2, SLC34A1, TPRG1, NHEJ1, ZNF83, ITGA1, RNF152, TMEM213, ADAM9, XPO1, RHEX, FHIT, DYRK1A, TBC1D16, ACTA2, FGFR1, LHFPL6, PRAG1, YPEL2, ZRANB2, ASAP2, STX2, NEDD9, ST6GAL1, EPCIP, ZDHHC14, BTG2, PALM2AKAP2, TTLL3, ITSN1, EIF1, PDE9A, LSAMP, SNAPC3, SBNO2, COBL, SOCS3, IDH2, CREBZF, RGN, TOGARAM1, TM7SF3, XKR4, JPH2, CCM2, GABBR1, CASK, EPHX2, ADGRG6, DYNC1LI1, HDAC8, SESTD1, GCNT4, MGAT4C, CNBP, PLSCR1, CYFIP2, GOLGA8B, SASH1, SCIN, XYLT1, MAP3K14, MSRB3, BKGD, NF1, USP11, PPARGC1A, MAOB, CYP3A5, PDE7B, NR6A1, SNTB2, PHLDB2, RNF145, AASS, SOX13, POR, RPS16, CCNH, MSRA, FBN1, SWAP70, PIK3C2G, FILIP1L, MTAP, FAM133B, TSTD3P, GPC6, ADIRF, RNF213, ESR1, CPSF6, A2M, UNC5D, PAK3, ANPEP, TTC39B, ZHX3, RETREG1, GBP1, ATP1A1, NFYC, PRKN, VAMP2, BCAR1, SLC44A5, ANXA4, LIPA, MTMR12, IL15, GRAMD1B, CPEB4, MAGI2, P3H2, GFRA1, POU6F2, CCDC85A, CFH, DCDC2, EPB41L2, TACC1, COL26A1, RPL11, SOAT1, ATP5IF1, EIF4G2, CDH9, YWHAE, DENND2A, TRA2B, ITIH5, HOMER1, UQCRH, CTSZ, ATP5MG, INPP4B, RPL24, ABCA1, HMGCR, ZFAT, TMEM132D, CDKN1C, FGF13, WNK1, CACNB4, TEC, SACS, SRGAP3, TACC2, AMOTL2, USP53, SULF2, PLPPR1, TGFB2, PUS10, IQGAP1, GOLGA2, MT-ND6, SLC4A4, GLYAT, UBA6, MOXD1, CSGALNACT1, NQO2, CERK, LOXL2, GNG12, PRODH2, HFM1, RPS3, P4HA2, CCDC57, ZMYND8, BCL2, COX7B, AGMO, SKIL, RNF157, EGFR, FGGY, DPY19L3, SLC22A5, UBASH3B, LBH, RBMS2, FRMD3, NHSL1, GOLPH3, RIMKLB, PAIP2, ALPK1, FGD6, SGCD, CDK17, MT-ND5, AASDH, PTPN14, ABCC2, ATP11A, CACNA1E, TPM1, PPP2R2D, MYO9A, MB21D2, ZBTB7C, TBL1Y, FAM110B, ERBB4, ITM2B, KIRREL3, DLGAP1, NELL1, DOCK1, ZBTB46, CTIF, EEF1E1, SNX30, PWWP3B, LTBP2, FAM149A, ATF3, NR2F1, GKAP1, SLC36A2, NAALADL2, ZNF189, NAMPT, CORO2B, IGFBP5, SNX9, ZC3H6, RPL37A, KDM5D, SPARC, MCF2L, FOXP2, AK4, FLNA, WSB1, NID2, TGFBR1, ANXA5, RARB, COL11A1, SLC22A3, GSN, CACNA1C, PAPLN, AUTS2, PDE1A, KLKB1, SRSF10, PFKFB2, RARRES1, RRBP1, SLC24A3, NT5C3A, SLC20A2, KALRN, ANXA11, LTBP4, BANK1, ADD3, PDE1C, SLC17A1, DNAJB6, SH3RF3, ABI3BP, PLEKHA4, ITGB1, MYO6, MYO5A, EPHB2, MAP3K13, ZC4H2, PLA2G4C, MROH7, DDX3Y, PRKG1, AHNAK, AFMID, CHSY3, SYNPO2, PLPP1, PDLIM1, STX7, KDM6A, ANKRD33B, ASIC2, NAV2, LAMA3, ABCA5, CTSD, MIDEAS, ENPP1, ENO1, C1QTNF7, COL6A1, IRS2, PHYHIPL, GLS, L3MBTL4, ARHGAP6, GIPC2, CLIP1, WDR72, DMGDH, MME, RPL17, EXT1, GOT1, CDK6, CLPTM1L, MCTP1, ETS1, SLC12A1, PPP3CA, ACTN4, TRIM38, RPL3, GAS6, GLIS3, CCDC88A, UPB1, PID1, FMN1, DEK, MGLL, DISC1, MSMO1, VPS13B, PCK1, HOOK1, FBXL7, VCAM1, BMP7, TMTC2, KLHL29, IL1R1, PDE10A, NASP, EIF2AK3, TXNIP, STRN3, ZNF804B, DENND1A, RUNX1, NBEA, TLE4, PSD3, PER2, IGFBP2, TP53BP2, CORO1C, MT-ATP8, LTBP3, ZFP36L2, ZNF706, ABLIM2, KANK1, HGD, DMD, FHL2, PGCKA1, LOXL1, NDUFB1, RPS18, RPS19, H3-3B, TNIP1, RAB31, ITPR2, ACOX1, LTF, SAFB2, KCNMB2, BICDL1, SH3TC1, COL5A2, MEF2A, RBBP8, FAM20C, SPINT2, PTPRE, SORT1, MACC1, CD44, TTC38, PDK4, COL8A1, GALNT10, CUBN, HMGCS1, KLHL24, EIF4G3, UTY, LRP1, CNTN4, ZEB1, PRKCH, LGR4, CECR2, ZMAT3, CAP2, DIAPH3, SDHB, CLIC4, TLL1, NPR3, PLCL1, CDS1, RNF144B, RPL32, ID2, PAG1, PIGR, COL14A1, PRUNE2, PLSCR4, MYO15B, MLXIPL, SUCLG1, KITLG, SERPING1, RCAN2, IFFO2, CLIP2, ATF7IP2, CDC14A, MYRIP, THBS1, UNC5C, BAIAP2, ALDH2, DSE, CTNND1, SULT1C4, SBSPON, PRR5, PDE5A, LRRC7, HINT1, PDZD2, PPFIBP1, UGT2B7, PLEKHA1, NTN4, SLC6A13, UAP1, CGNL1, MORF4L1, KCNJ16, FRY, COL4A1, TRA2A, TUBB6, SLC14A2, CNN3, TGFBR2, SLCO3A1, STAT3, ETV6, CCSER1, GLI2, FKBP5, DNAH5, NAV3, COL3A1, ROR1, CCDC198, CRYAB, FTCD, SOX4, MYL9, ACSM2A, DPEP1, OSBPL10, MBNL1, COL16A1, FOXN3, RPS27, ZNF69, RPL21, ACSL4, LRRFIP1, FGFR1OP2, MECOM, PTBP3, MDH1, SLC2A3, TMEM163, XPR1, SCMH1, DOK5, CTTNBP2, LONRF2, RAD23B, RPL31, SLC39A14, NCKAP5, ATP13A3, ERRFI1, GPC3, MYO9B, PPP2CA, LDLRAD4, PLXDC2, SAMD12, ATRNL1, RPL37, AXL, SLC8A1, MAP1B, IFI44, NR1H2, RASGEF1B, CTSH, DOK6, RPS26, IDI1, ARIH1, HIVEP3, SLC22A2, EDA, TPCN1, ITGA6, CLNK, RASGRF2, ATF2, DIPK2A, TMTC1, SOX5, HES1, EPHA6, MYO1B, LAMP1, OCA2, RYR3, CRYL1, THRB, JMJD1C, MLXIP, TAGLN, FGFR2, ALCAM, SIK2, ARL17A, GUCY1A2, MPP7, SLC13A1, CMBL, LIMA1, ABCC6, STK3, RAP1GAP2, DNAAF9, MMP7, PTCHD4, C10orf67, DACH1, RPL6, FOS, CD2AP, EPB41L5, CDHR3, ZFY, FN1, ENTREP2, ATP1B1, PSME4, TENM1, IMPA2, SHB, EPAS1, THSD4, TSPAN5, NPNT, COL6A2, DST, NOX4, NFATC2, RASSF8, FYB2, ANO6, TNS1, PGM2L1, BHMT, PXDN, LIN52, MYLK, PTGES3, SH3YL1, BTG1, SEC24D, SGIP1, NFE2L2, PAWR, GPBP1, TMBIM6, ATP10A, LIFR, TNFAIP2, ARHGAP23, PCDH9, DENR, CDH11, PPM1L, CRTC3, TANC2, MIOX, LRAT, GPR155, TNIK, TRPM3, SLC47A1, MAF, SLC16A7, PDLIM7, SLC7A1, AGXT2, FBXO9, MDGA2, GPR173, PRKX, SPATA6L, RALYL, LMOD1, DDX17, APBB2, SNED1, FMO4, PUDP, TES, KCTD16, PIP4K2A, FAM81A, MAN2A1, TINAG, ADAM10, ABCC1, PAPSS2, ARL8B, ZBTB16, SHISA5, ACSL3, DUSP1, ANKRD6, WTIP, NFIX, KCNJ15, PAX8, DCBLD2, SORCS1, CHN1, TIMP3, ANXA2, ARHGEF3, MAP4K4, EAF2, FOSB, ALDH3A2, GPHN, RPS4Y1, IGF1, PNRC1, RPS6, KLF6, MCC, CALM2, PPP1R16B, EFNA5, DLC1, KRT18, ESRRB, SORBS1, CLDN1, SCN2A, PXDC1, MAOA, CSRP1, SLC60A2, PTPRF, CCDC7, TPT1, TFPI2, ZFAND5, LRP2, ACSF2, EMC10, RSU1, RAI2, RHOB, CAT, STOM, ALDH4A1, RPL22, TFCP2L1, SOS2, ARHGAP28, ELN, SLC5A12, ANAPC16, CYB5A, SEMA6D, PCNX2, STX12, TSHZ3, PROSER2, NECTIN2, FSTL1, TFRC, SNTB1, RCOR3, COL4A3, COL27A1, KLF7, PLG, HPN, RPS24, CCDC68, ZNF618, ZNF608, TANK, TRAPPC9, PPP2CB, HPD, ANKRD36C, SOD2, DNM3, NFATC3, THSD7A, ACSM2B, LBR, VCAN, FN3K, ITGA2, SVEP1, RTTN, RDX, TCF4, TRPM6, ADAM12, TACSTD2, CHSY1, NXN, ARHGEF38, DHRS7B, RNF121, SPON2, FNIP2, PCLO, CCDC14, G6PC1, ATP5F1E, NDUFA13, HDAC4, ATF6, CHST11, ANXA3, PRKCB, SKAP1, TJP2, PTH1R, EFEMP1, TUBGCP3, ASS1, FBP1, CREBRF, BBOX1, CELF2, GNAS, RAPH1, MAPK8IP3, COX6C, CALM1, MYH10, TNFRSF11B, RAD51B, STK17A, WT1, ABCC3, SH3D19, RPL41, PIAS1, PSMA3, RAPGEF1, WWC1, IL13RA1, ARHGAP10, SRSF2, RHOBTB1, MTSS1, TNS3, SPAG17, PLS3, COL1A2, PROS1, SLC13A3, KCNMA1, RNF24, ADRA1B, PLCB1, ITGA3, FNDC3B, ITGBL1, AFF1, CHP1, ABR, SERP1, PPP2R3A, KMO, CALCRL, KLF9, USP9Y, GNA14, ZNF385B, PDLIM3, SSBP1, FLRT3, CLDN10, SAMD4A, RSRP1, VAV2, CRISPLD2, RPLP2, OSMR, LITAF, RPS12, ENAH, PRLR, CHPT1, ATP8B4, CCL2, ACSM3, HECW1, VEPH1, SLC16A12, CASTOR2, PLEKHA7, RIC1, VOPP1, NCOR2, RPL26, NALCN, TBC1D9, ACO1, SIPA1L2, ACLY, SLIT3, SKAP2, ABL2, ZNF536, ERP27, GOLGA8A, CD55, SLC3A1, CADM2, MT-ND4L, LTBP1, RALGAPA2, SLC38A1, OGA, NDUFV1, NRG3, GADD45A, MGST3, SCN9A, MAP2, WNT5B, SLC2A9, VPS13C, KDM6B, LRRK2, RPS20, FTH1, NEGR1, MITF, UQCRC2, TBC1D4, TNFSF10, CNN2, SUB1, TTC33, PTPRG, RAI1, NPM1, MYH9, EBNA1BP2, BEX3, CCDC40, NPEPPS, FAM199X, SPRED1, SYTL2, EFHD1, IL18, SPEF2, KCNK5, ADGRG1, FHOD3, NHS, DCUN1D1, HIPK3, ITGAV, ADAMTSL3, SMARCA4, ZNF195, DLG2, TRAM1, TIPARP, NAP1L4, CPM, IFT57, ADD1, EIF3K, DPYS, PKHD1, CYTH3, PSMB1, MSI2, EPB41L3, RPL14, HSPB1, PRKCI, PBLD, BCAR3, MICAL2, SEMA3C, CPEB2, PARD6B, SLC6A6, FXYD2, IQCJ-SCHIP1, RPS2, DAPL1, ZSWIM4, GALNT1, AFM, GLG1, NPAS2, LEF1, RNF19B, PIK3R1, MROH1, CD9, EGR1, TENT5A, POU5F1, MTCL2, NTNG1, EMP1, B4GALT5, RRAS2, RPS3A, ABHD17B, KLHL13, SPECC1, AFAP1, MPRIP, RPS9, SLC22A6, HSP90AA1, YTHDC1, NEDD4L, SPRED2, UST, LAPTM4A, MUC1, WWTR1, RUSC2, ANKRD36, DEFB1, ITFG1, FARP1, NFKBIZ, C1RL, MAMLD1, COL12A1, ZNF124, CRIM1, NDST3, HRH1, SQLE, PRMT9, SEPTIN9, HNRNPH1, ZNF704, MAPKBP1, HNRNPK, SEL1L3, PDLIM5, UBR1, ZYG11A, ST13, TMEM87B, PELI1, CLN5, RPL35A, KCNIP4, PLEC, ABCC4, LRRC49, PAPPA, PROM1, SNX29, TSPAN12, CEBPD, GPRIN3, CYP51A1, KLHDC2, PEAK1, GBE1, SLC7A7, RASA3, RPS21, RASA2, FAT3, NDUFV2, ANK3, OSBPL1A, HDAC7, C7, HPCAL1, SVIL, AEBP1, MCU, HBEGF, BNIP3L, NRG1, ATN1, SLC23A2, ZYX, ANKRD36B, PGGHG, FRAS1, PTPRJ, EIF4G1, EHBP1L1, MTHFD1L, GLUL, SPSB1, RABGEF1, TP63, ZBTB7A, OR2T11, F5, WDR59, CLK1, PCSK7, ENY2, SFMBT2, SLC25A21, NRK, CLSTN2, EGF, PIP5K1B, PLEKHA5, COL19A1, KMT2B, DRC11, ABCD3, GRM5, TMCC3, SYNE2, MPDZ, BMPR1B, PTH2R, MED17, MET, RAC1, MBTD1, SEMA4B, ANTXR1, RNF212B, LIMCH1, SLC20A1, GPX3, KCTD3, ATP8B1, CRACD, HMCN1, ASPA, TSPAN18, COBLL1, GPR132, ASAP1, ATP5F1A, TOP6BL, H2AC6, PRKCA, SLC28A1, ADCY8, SLC35F4, SLC12A6, SPP1, ATP2B1, TNC, TMEM131L, LRIG3, TUFT1, SCAF8, CMIP, HSPD1, LAMA2, MRPS6, BMPR2, TPD52, TSPAN4, ELL, ABCB1, DENND2B, ACACB, PDZRN4, ZFPM2, MTCL1, SLC43A2, XYLB, PAPPA2, ROR2, ENPEP, EPHA3, PCMTD2, NFIB, NET1, TIMP2, SKI, PTPRK, MYO1C, SLC26A7, LNPEP, PHACTR3, NAA16, MYH14, ELMO1, RASSF4, MYO1E, TRPS1, ACTN1, KIAA1549, BMERB1, ZFHX3, ACMSD, NR4A1, GABARAPL1, GSAP, RELB, C12orf75, TNFRSF21, RPS28, PHACTR1, CIRBP, RAPGEF5, TPM4, PLEKHA6, PON2, FAT1, BACH1, SLC27A2, ORC4, SCLT1, RIC8B, SERPINE1, IQGAP2, NHSL2, NF2, CALB1, KIF26B, RNPS1, SARAF, FGFR3, MARCHF1, TRABD2B, ALDH1A2, LARGE1, ANKRD44, ZNF148, TBC1D22A, CCDC148, CCT2, PPP4R1, SUSD6, SYK, KL, ITGA11, ACY1, SLC4A7, AMOTL1, PARP8, NFIC, KNG1, ADAMTS1, HSPG2, RAB11FIP3, JUND, ARHGDIA, WWOX, RASAL2, CA12, PTPN9, PRRC2C, SSH2, GPC4, XRCC4, SFXN5, RPLP1, MAD1L1, CADPS2, LPAR1, IRF2BP2, PLAT, IL6R, DPYSL3, HMGN3, WFDC2, RPL12, CNOT12, ABCG1, LRFN2, HOGA1, UBC, PIK3R3, RORA, ARID5B, PTPN13, RBM25, CCN1, PURG, INTS1, CACNB2, CTTNBP2NL, PCDH15, UACA, RASD1, HS6ST2, AGPAT5, TRIM2, JUN, LMNA, STK38L, RPS15, STK38, SLC16A9, BHMT2, CDH2, GAREM1, COL7A1, IGF1R, UBE2H, RPL10, EVC, PRICKLE1, ZBTB20, BGN, PAH, SSBP3, ZNF521, ARSJ, FASTKD1, BICD1, ZNF846, WDR43, AFF3, ALDH6A1, LRFN5, MEGF6, ALDH1L1, CCNL1, FBXO21, TRIO, DGKI, SLC4A11, NLGN4Y, SYNE1, RCAN1, PPARA, ATP5F1C, KCNQ3
